Paper: PMC2593020
Source: Rummagene, which extracts columns of genes from supplementary tables. Genes are given as human symbols even where the study used another organism, and not in the table's order.

Column: 12263_2008_Article_94.nxml--Gene
Caption: Table **1**  Detectable reporters on RT2 Profiler™ PCR-array in human PBMCsFC–MAACTBB2MBMP6BMP8BCSF1FASLGGAPDHGDF11HPRT1IFNGIFNKIL15IL16IL18IL1BIL24IL7LTALTBPDGFARPL13ATGFATGFB1TGFB3TNFTNFSF10TNFSF12TNFSF13TNFSF13BTNFSF14TNFSF4TNFSF8TXLNA
Genes (33): ACTB, B2M, BMP6, BMP8B, CSF1, FASLG, GAPDH, GDF11, HPRT1, IFNG, IFNK, IL15, IL16, IL18, IL1B, IL24, IL7, LTA, LTB, PDGFA, RPL13A, TGFA, TGFB1, TGFB3, TNF, TNFSF10, TNFSF12, TNFSF13, TNFSF13B, TNFSF14, TNFSF4, TNFSF8, TXLNA

Column: 12263_2008_94_MOESM1_ESM.xls-Sheet1-NA_Data_Not_Available_on_Microarray_Did_not_pass_quality_control_G_Good_Detectable_in_at_least_5_subjects_B_Bad_Not_detectable_in_at_least_5_subjects
Caption: Supplementary Table 1 (XLS 55 kb)
Genes (89): ACTB, B2M, BMP1, BMP2, BMP3, BMP4, BMP5, BMP6, BMP7, BMP8B, CD70, CSF1, CSF2, CXCL8, FAM3B, FASLG, GAPDH, GDF10, GDF11, GDF2, GDF3, GDF5, GDF9, HPRT1, IFNA1, IFNA2, IFNA4, IFNA5, IFNA8, IFNB1, IFNG, IFNK, IL10, IL11, IL12A, IL12B, IL13, IL15, IL16, IL17A, IL17B, IL17C, IL18, IL19, IL1A, IL1B, IL2, IL20, IL21, IL22, IL24, IL25, IL3, IL36A, IL36B, IL36G, IL36RN, IL37, IL38, IL4, IL5, IL6, IL7, IL9, INHA, INHBA, LEFTY2, LTA, LTB, MSTN, NODAL, PDGFA, RPL13A, TGFA, TGFB1, TGFB2, TGFB3, TNF, TNFRSF11B, TNFSF10, TNFSF11, TNFSF12, TNFSF13, TNFSF13B, TNFSF14, TNFSF4, TNFSF8, TXLNA, VEGFD
